Source: Rummagene, which extracts columns of genes from supplementary tables. Genes are given as human symbols even where the study used another organism, and not in the table's order.

Genes (8): RPS20, RPS19, RPS13, RPS21, RPS15, RPS18, RPS17, RPS5
Column: 41467_2025_63849_MOESM1_ESM.pdf-11-Reference

Paper: PMC12488918
